Paper: PMC11514876
Gene lists read by software from the paper's tables and supplementary files (Rummagene). Names were converted to human gene symbols, whatever the organism studied; row order is not kept.

Column: 40779_2024_574_MOESM1_ESM.pdf-0-Unnamed_0
Genes (14): AIM2 ATF4 CASP1 CD63 CD81 CIRBP DDIT3 EIF2AK3 GAPDH GSDMD HSPA1A PECAM1 TRIM32 ZBP1
